Source: Rummagene, which extracts columns of genes from supplementary tables. Genes are given as human symbols even where the study used another organism, and not in the table's order.

Genes (18): PFN1, IL6, IL1B, SHBG, PPBP, PROC, IGF1, LCAT, LTF, TGFBI, SPARCL1, CXCL8, C5, IL17A, TNF, CSF2, CETP, IGLL5
Column: nihpp-rs4278877v1.nxml-Table_1-Cohort

Paper: PMC11100878
